Paper: PMC11705067
Source: Rummagene, which extracts columns of genes from supplementary tables. Genes are given as human symbols even where the study used another organism, and not in the table's order.

Column: jcav16p0952s1.pdf-0-Genes
Genes (6): DLAT DLD FDX1 GLS PDHA1 PDHB
